Paper: PMC3568193
Gene lists read by software from the paper's tables and supplementary files (Rummagene). Names were converted to human gene symbols, whatever the organism studied; row order is not kept.

Column: v1.xml-Table_3-Unnamed_0
Genes (5): C3, C4A, C5, C6, C7
